Source: Rummagene, which extracts columns of genes from supplementary tables. Genes are given as human symbols even where the study used another organism, and not in the table's order.

Genes (46): CD274, CARD8, CASP6, NLRP6, NOD2, GSDMD, NLRP1, CASP1, ELANE, TNF, TICAM1, NLRC4, TRIM21, GSDME, IL18, ROS1, GZMB, TP53, MAPK8, CASP3, PJVK, GSDMC, MEFV, IL1B, NLRP7, CASP5, NAIP, SCAF11, P2RX7, PYCARD, AIM2, NOD1, CASP9, GSDMB, GSDMA, CASP4, PLCG1, NLRP2, STAT3, TIRAP, NLRP3, CASP8, TLR2, GZMA, MAPK9, GPX4
Column: mmc8.xlsx-Supplementary_Table_3-Supplementary_Table_3_Gene_list_of_published_signatures_for_related_neutrophil_scores

Genes (17): GLA, CCL4, CYBB, H3-5, ANXA1, CXCL8, MAP3K8, SEMA7A, KLF2, TNF, IL1B, IL18RAP, C3AR1, EGR1, JUNB, PRPF31, MAP4K5
Column: mmc8.xlsx-Supplementary_Table_3-Unnamed_1

Genes (175): PIK3CA, ATG7, MT1G, YY1AP1, FTL, ATF3, DUOX2, CAV1, VDAC2, GOT1, BRD4, GPX4, NCOA4, SOCS1, CISD1, RPL8, HRAS, HSPB1, CYBB, ACVR1B, FBXW7, CD44, ACSL3, CISD2, SLC7A11, GCLM, MTOR, ENPP2, LPCAT3, DPP4, TFAP2C, ULK1, STAT3, GABARAPL2, ZFP36, HMGCR, CHAC1, ALOXE3, CHMP6, AKR1C3, MAPK14, ALOX15B, SRC, BACH1, CDKN1A, ANO6, SNX4, TFRC, IREB2, SLC38A1, SLC40A1, ALOX12, KRAS, JUN, SCP2, BMAL1, BID, MAPK9, ATG16L1, ULK2, TF, ATG3, TP63, WIPI1, ACACA, AIFM2, AKR1C2, ZEB1, DNAJB6, ATF4, CDKN2A, LONP1, POR, CHMP5, HIF1A, PRDX6, SCD, MAP1LC3A, HSBP1, SLC1A5, NEDD4, HSPA5, ABCC1, ATG5, IFNG, CDO1, TFR2, LAMP2, PML, HSF1, PANX1, FLT3, WWTR1, GCLC, CP, ALOX15, EPAS1, NQO1, FH, PGD, HMGB1, ELAVL1, CBS, FTH1, BECN1, BAP1, MYB, SQLE, ATM, VDAC3, PTGS2, EGFR, PRKAA1, HELLS, WIPI2, NFS1, ACO1, ACSL4, MAPK8, CRYAB, CS, GSS, STEAP3, PEBP1, PROM2, PHKG2, ISCU, NF2, ATG4D, NRAS, TNFAIP3, MIOX, TMBIM4, NFE2L2, PRKAA2, SAT1, FDFT1, SP1, TGFBR1, FADS2, SLC11A2, SQSTM1, GLS2, LPIN1, MAPK1, RB1, MAPK3, IDH1, SLC3A2, VDAC1, ACSF2, AKR1C1, PLIN2, KEAP1, SIRT1, MTDH, NOX4, ALOX5, NOX3, FANCD2, MUC1, ALOX12B, HMOX1, SESN2, YAP1, GABARAPL1, NOX5, TLR4, NOX1, G6PD, CA9, GCH1, DUOX1, MAP1LC3B, TP53
Column: mmc8.xlsx-Supplementary_Table_3-Unnamed_2

Genes (638): NOX1, PML, LEP, CASP8, S100A9, FNIP1, PPID, ROBO1, TP63, AIFM1, TNFRSF8, TIA1, ITGAM, LTBR, CALHM2, CASP9, PDCD6, MLLT11, ATP5IF1, ARHGEF18, PNMA5, IRF5, DAB2IP, INHBA, INCA1, BACE1, PPARG, PPP1CA, YWHAB, SIK1, PLAGL2, TPD52L1, F3, VCP, FOSL1, PRKDC, PIK3CD, WNT5A, ENDOG, AKR1C3, PRELID1, GRN, GSN, MAGED1, PTGIS, LGALS9, NOD1, SOD1, TOP2A, MFN2, CIDEB, RAD9A, PPP1R13B, ITGA4, MYB, EPHA7, SOS2, ZC3H8, PDIA3, SKIL, RPL26, PLEKHG5, CD160, PRR7, ARHGEF4, MAP2K6, BMP7, BMP4, TRAF7, BCL2L11, PREX1, TRIM39, TSPO, ITM2C, GAPDH, KNG1, GAL, GSK3B, JMY, FBXW7, BID, FZD9, MTCH2, PEA15, CDK4, CHEK2, FOXL2, MAP3K5, MOAP1, AKAP13, NDUFA13, TP53, EEF1E1, PPIF, LGALS13, CARD9, SQSTM1, TNF, MELK, WNT3A, TRPS1, HSPD1, ARRB2, RARB, PDCD2, TFAP2A, MNDA, SIAH1, DIABLO, RIPK1, AGTR2, TGFB3, HTRA2, PDCD1, E2F3, SYCE3, PHLDA1, ATP2A3, BAX, RASSF2, WNT10B, NOX4, P2RX1, COL4A3, HIP1, UBE2M, LILRB1, TNFRSF1B, LYN, COL18A1, CDK5R1, SERINC3, BIN1, BBC3, P2RX7, EIF2AK3, ITSN1, FOXO3, DNM2, CAMK1D, SOX7, ARHGEF19, MYC, HLA-G, IL10, UNC5C, BCL2, CDK5, BCL2L1, NGFR, ARHGEF26, HOXA5, SFRP2, MCF2L, CRYBA1, GRIK5, HRK, FOXA1, BCLAF1, TGFB2, ABL1, BCL10, JAK2, ALDH1A3, CDKN2A, SOS1, STK17B, ADIPOQ, DAPK2, UBD, GNA13, CSRNP3, STYXL1, RBM10, UNC13B, CTLA4, KHDC1L, HTT, ASCL1, ATF4, SOX4, DNAJA1, PTEN, SMPD1, TNFSF12, GZMB, HPGD, ABR, CCAR1, ARHGEF16, BCL2L10, NLRP12, CYCS, USP17L24, KLF11, PIN1, STPG1, RAPSN, PPM1F, GRIK2, TFAP2B, PIP5KL1, PLEKHG2, LCK, FGD3, TNFSF10, MAPT, PSENEN, ARHGEF11, CD40, CLU, NOTCH1, ATG7, SORT1, AIFM2, DAPK1, PINK1, TP53INP1, TGM2, PTPA, ACVR1C, ARHGEF17, PPARGC1A, INHBB, RARG, BAD, STK3, TNFRSF1A, IL6, ADM, PITX3, APBB1, HSF1, CDC34, MUL1, PIK3CB, MCF2, BOK, ING3, ADAM8, NTRK3, KALRN, IGFBP3, BCAP31, ITGB1, PTRH2, TFPT, ARHGEF3, SLC9A1, NCK2, JUN, RPS6KA2, PDCD4, PYCARD, UBE2Z, RPS3, CXCR2, NTSR1, NLRC4, PARK7, BTG1, SAV1, IDO1, APH1A, E2F1, NMT1, APH1B, RPS7, LTK, ERCC3, UBC, TIAM2, NLRP2, ARHGEF6, CHCHD10, TOMM22, NLRP3, RPL11, NR4A3, CCL2, ITGA6, CLEC7A, RBCK1, UTP11, ADORA2A, DKKL1, S100B, IGF2R, SMAD3, THBS1, PRKCI, TRADD, GPER1, XDH, MSX2, MAP2K4, APBB2, TGFBR1, TP73, CCN2, WDR35, FANK1, ZNF205, ARHGEF1, SRPK2, ITGA1, MAL, TLR3, MFF, KCNMA1, TFDP1, ALDH1A2, NCK1, CD274, MAPK9, USP27X, TRAF6, HMGB1, BNIP3L, PTN, NSMAF, CASP2, SENP1, BEX3, OMA1, CYLD, PNMA2, TFDP2, RYBP, AGT, NFKBID, NCOA1, ITGB3BP, TFAP4, PLA2R1, RPS6, MYBL2, ALOX12, NEURL1, MYBBP1A, CD248, ST18, PHLDA2, FASLG, TNFRSF10B, ATF3, CNR1, MMP9, NFATC4, GSK3A, IFT57, BRMS1, HRG, MAP3K10, EEF1A2, POU4F2, ING5, YWHAE, PLAUR, LGALS16, DCUN1D3, ZBP1, TLE5, MAP3K9, PIAS4, ACER2, FGD4, CTSD, RFPL1, CAMK2A, VAV1, ANXA1, CASP1, CCN1, PNMA1, MALT1, CD40LG, PAK2, YWHAG, DUSP6, BAK1, CASP3, NACC2, MAPK8, BNIP3, RRP1B, FADD, FOXO1, CCL5, DAPK3, TRAF2, PIDD1, OBSCN, ANO6, SFRP1, ANP32B, LTA, IP6K2, CTNNA1, CTSC, TNFAIP8, OLFM1, ARHGEF12, CTSZ, CCAR2, ING4, SRPX, WWOX, RNF183, DDX20, SLC22A2, CTNNBL1, IAPP, IFNG, ZC3H12A, DHODH, GRIN2A, SIRT1, ZNF268, RNPS1, ADCY10, REST, PTPRC, BMP2, POU4F1, TXNIP, SFPQ, PXT1, ATM, NET1, G0S2, SCRIB, SAP18, SFN, TYROBP, KHDC1, IL12A, SPDEF, TIMP3, YWHAH, YWHAZ, CAPN10, RHOA, DNM1L, GZMA, SLIT2, VDR, SUDS3, FAP, DLC1, PRKRA, ZSWIM2, PNMA3, ARHGEF7, ARHGEF9, GADD45B, IFNB1, CDC42, GPLD1, DFFA, DDIT3, TRPV1, UBA52, HMGCR, STK17A, RNF122, BECN1, MCL1, TNFRSF10C, SHQ1, PMAIP1, NCSTN, ARRB1, STK4, RPS27A, ARHGEF5, DUSP1, BLK, MEF2C, EGLN3, FIS1, APAF1, BLID, HIP1R, RACK1, TNFSF15, SEPTIN4, PRNP, NLRP1, PLA2G1B, GRAMD4, RHOB, ZNF622, PLEKHF1, BCL6, PANO1, TP53BP2, BCL2L13, TIGAR, SPHK2, AKAP12, PRMT2, NGF, PDGFRB, WNT11, OSGIN1, IL20RA, HSPE1, PAWR, NQO1, PLEKHN1, PTPN2, RBM5, MAP3K20, CCL3, CARD8, ID3, NUPR1, DAP, BMPR1B, S100A8, GSDME, PAK3, ATF2, CYP1B1, GADD45A, DEDD2, HCAR2, CDK19, LATS1, BARD1, TNFRSF10A, PSEN1, ZMAT3, HDAC4, FLCN, SRC, RAPGEF2, FAM162A, FGD2, FRZB, SNCA, SFRP4, SCIN, ATF6, RPS27L, UBB, ARL6IP5, CAV1, PHLDA3, MSX1, TRIO, MTCH1, PPP3CC, C3orf38, NOTCH2, C1QBP, HYAL2, CAPN2, NEUROD1, TCTN3, VAV2, CASP10, SYK, F2R, CCK, RGCC, SIRT2, CASP8AP2, YWHAQ, ECSCR, PLCG1, ADAMTSL4, NGEF, GADD45G, MAP3K11, ZNF346, VAV3, FGD1, PDCD5, PCSK9, RIPK3, CTSH, PLA2G6, CLIP3, CRADD, PPP3R1, RASGRF2, IL12B, EIF2B5, DUSP9, BMF, FAS, NLRP2B, LATS2, PPP2R1B, ZBTB16, EIF2S1, FAF1, CAMK2D, AKT1, FBH1, ANKRD1, CTNNB1, B4GALT1, ECT2, NHERF1, ADAM10, PSEN2, LPAR1, INPP5D, UACA, PPP2R1A, PTGS2, ARHGEF2, HMGA2, NKX3-1, TRIM35, IFIT2, TNFRSF12A, NQO2, LDHA, DDX3X, NF1, NODAL, BIK, CFLAR, PRKCD, HMOX1, SOD2, CREB1, LGALS14, RET, PRDM11, RIPK2, APC, GRIN1, TIAM1
Column: mmc8.xlsx-Supplementary_Table_3-Unnamed_3

Genes (35): BIRC3, RIPK1, ITPK1, FAS, CFLAR, OGT, CYLD, ZBP1, PPIF, FADD, YBX3, TRPM7, NLRP6, TP53, MLKL, TLR3, PYGL, IPMK, RIPK3, FASLG, SLC25A4, CAV1, DNM1L, CASP6, PELI1, FZD9, BIRC2, SPATA2, TNF, RBCK1, ARHGEF2, CASP8, BOK, PGAM5, ADPRS
Column: mmc8.xlsx-Supplementary_Table_3-Unnamed_4

Genes (17): CTSG, DEF8, DEFA3, SERPINA1, CD68, HEXA, LYZ, PRSS57, PRTN3, BPI, CD63, AZU1, DEFB1, DEF6, ELANE, CTSC, MPO
Column: mmc8.xlsx-Supplementary_Table_3-Unnamed_5

Genes (23): LCN2, HP, CAMP, CD177, SCAMP1, NCF1, ITGB2, CEACAM8, SERPINA1, ITGAM, MMP9, CYBB, SLPI, B2M, NCF2, MMP2, PTX3, LTF, CEACAM1, OLFM4, LYZ, CYBA, MMP8
Column: mmc8.xlsx-Supplementary_Table_3-Unnamed_6

Genes (14): FCN1, MMP25, MMP9, LYZ, CEACAM1, SLC11A1, ARG1, SCAMP1, ITGAM, MMP2, CD177, ITGB2, VAMP2, CYBB
Column: mmc8.xlsx-Supplementary_Table_3-Unnamed_7

Genes (19): MME, HP, CR1, SERPINA1, CD63, FCGR3A, FUT4, STXBP4, SLC11A2, ITGAM, CYBB, CD93, ITGB2, CR1L, CR2, VAMP2, SCAMP1, FPR1, MMP25
Column: mmc8.xlsx-Supplementary_Table_3-Unnamed_8

Genes (500): CHRNB4, HEBP2, PGM1, PLEKHO2, DDOST, RHOG, S100A7, DYNC1LI1, ARSB, PGAM1, CEACAM8, CLEC5A, AP1M1, CD68, IRAG2, ITGB2, HSPA6, RNASET2, BPI, LRRC7, MGST1, CCT8, APAF1, CFD, CMTM6, VAPA, STING1, SIGLEC14, BST1, CD59, STK10, FLG2, PYCARD, HSPA1A, IL15, OSCAR, GPR84, COPB1, ATP6AP2, P2RX1, PTPRB, SURF4, DGAT1, MS4A3, BST2, TNFRSF1B, CXCR2, PRDX6, RAB18, OLR1, CKAP4, PRDX4, CDK13, NBEAL2, DOK3, GUSB, RAB10, ARSA, DERA, YPEL5, GPI, SYK, ERP44, ORM1, KMT2E, PTX3, HFE, SRP14, CCL5, LILRA2, ORMDL3, FPR1, LAMTOR3, RETN, VCP, AMPD3, ATP6V0C, HK3, LRG1, PPBP, PLA2G2A, PLAUR, PSMD7, CPPED1, ARL8A, TOM1, ATG7, C1orf35, LCN2, B4GALT1, SLPI, CNN2, RAB31, TOLLIP, SLC44A2, FRK, PGRMC1, CSTB, AOC1, TYROBP, SIGLEC5, DSG1, ACP3, FTH1, HSPA1B, S100P, A1BG, CREG1, GHDC, CD36, XRCC5, RHOF, LAIR1, ABR, RAP1A, NFASC, ATP11A, PSMD13, RAB3A, HGSNAT, EEF1A1, RAB14, TLR2, NAPRT, DNAJC5, BCR, ROCK1, PSMD1, PSMC2, FCGR2A, CYBB, TMC6, CD63, PTGES2, IL18, TBC1D10C, ASAH1, PRSS3, ATP11B, HRNR, ITGAM, ALAD, CAT, PNP, SERPINB6, MAN2B1, FGR, LILRB3, PSMA5, CD14, AGL, PRSS2, PSMA2, LILRA3, BIN2, LTF, CD300A, PSMD3, OLFM4, IMPDH1, DPP7, LPCAT1, PDAP1, KRT1, PYGL, RAB24, ALDH3B1, DYNLT1, ACLY, HSPA8, CTSC, GSTP1, FCGR3B, LILRB2, PIGR, AHSG, NCSTN, CRISP3, TUBB4B, PSEN1, ATAD3B, PSMC3, RAB7A, SERPINB3, SDCBP, GCA, ADGRE3, ENPP4, DDX3X, CYFIP1, PRG2, TNFAIP6, MME, VCL, CPNE1, RAP2B, IDH1, ADGRE5, PTPRC, CAND1, KCNAB2, PADI2, JUP, MGAM, RAB9B, NEU1, CLEC4C, FUCA2, S100A11, GDI2, SERPINA3, CEACAM1, VAMP8, DIAPH1, FCN1, PSMD14, PGLYRP1, HLA-B, SELL, PRTN3, CRACR2A, DEGS1, COTL1, KCMF1, CDC50A, CTSZ, IGF2R, TARM1, AGA, CD93, C6orf120, DYNLL1, TICAM2, ACTR2, CPNE3, PPIA, MVP, PSMD11, SIRPA, CYSTM1, DOCK2, GALNS, HP, CEACAM6, STXBP3, PSMB1, CAB39, SYNGR1, ARPC5, PRCP, SIGLEC9, GSN, TMEM63A, SLC11A1, SNAP29, ATP8A1, MANBA, EPX, QPCT, HVCN1, GNS, TIMP2, DSN1, MNDA, PKP1, CD55, SCAMP1, RAB4B, SNAP25, CHI3L1, FABP5, PSAP, PKM, KPNB1, IMPDH2, GRN, CDA, MLEC, S100A9, PRKCD, C3, ARMC8, RAB6A, IL18RAP, STXBP2, LGALS3, ALOX5, C5AR1, MAPK14, DSP, EEF2, PLD1, ANO6, MCEMP1, CTSD, ELANE, CLEC4D, UBR4, PAFAH1B2, ITGAL, CTSA, PTPN6, STK11IP, FTL, PRG3, CST3, HLA-C, ARHGAP9, CTSB, TMT1A, PFKL, ANXA3, STBD1, RAB3D, CRISPLD2, CLEC12A, SERPINB1, ARG1, CD47, NPC2, MAGT1, SLC2A5, NCKAP1L, CAPN1, MMP9, SERPINB12, NRAS, GSDMD, CTSH, ANPEP, RAP2C, PTPRJ, GLB1, LAMTOR2, NFAM1, CD177, SLC2A3, CEACAM3, S100A8, AP2A2, ANXA2, OSTF1, MMP8, XRCC6, TCN1, FGL2, HSP90AA1, RAB44, TMEM179B, VAMP7, IQGAP1, VNN1, SLC15A4, DEFA4, QSOX1, CALML5, RAP1B, ATP8B4, TCIRG1, CCT2, ATP6V0A1, CAMP, DNAJC13, PLAC8, PDXK, DNASE1L1, DBNL, SIRPB1, GOLGA7, FRMPD3, TMBIM1, CHIT1, CD58, NME2, FUCA1, AGPAT2, PRAM1, CR1, CXCR1, HUWE1, CD33, TRAPPC1, ATP6V1D, CANT1, TTR, GM2A, PPIE, TXNDC5, TSPAN14, HSP90AB1, TUBB, ILF2, CAP1, ITGAX, CTSG, NIT2, CTSS, ADAM8, HMGB1, RAB37, F2RL1, FCAR, ACTR1B, PTPRN2, PYGB, HPSE, COMMD3, ALDOA, SLCO4C1, PLAU, ADGRG3, FPR2, NFKB1, CSNK2B, LTA4H, HMOX2, CYBA, BRI3, COMMD9, ORM2, HBB, PSMB7, GAA, DEFA1, MPO, FCGR2B, CFP, APEH, GGH, AZU1, NDUFC2, VAT1, ACAA1, ARHGAP45, MAPK1, DYNC1H1, PSMD2, APRT, DNASE1, CD44, CYB5R3, PA2G4, ACTR10, PGM2, UNC13D, RNASE3, DSC1, LAMP2, GMFG, ALDOC, LAMP1, TRPM2, ABCA13, STOM, S100A12, B2M, SNAP23, PTAFR, NHLRC3, FOLR3, CEP290, HEXB, FAF2, MMP25, RNASE2, LYZ, CD53, SVIP, SLC27A2, GYG1, IQGAP2, CXCL8, CXCL6, GLA, SERPINA1, LAMTOR1, RAC1, GLIPR1, ADA2, PREX1, PSMD12, RHOA, C3AR1, PSMD6, MOSPD2, CXCL1, SPTAN1, RAB5B, ADAM10, IST1, DNAJC3, VPS35L, ITGAV, FCER1G, SERPINB10, RAB27A, DNASE1L3, MIF, PECAM1, RAB5C
Column: mmc8.xlsx-Supplementary_Table_3-Unnamed_9

Genes (96): CCL7, PIP5K1C, CXCL10, CXCL6, CXCL11, CXCL2, EDN3, DNM1L, CCL3L1, CD300H, RIPOR2, PDE4B, CCL13, TGFB2, CXADR, PLA2G1B, S100A9, C5AR1, CCL25, PPBP, TIRAP, PIK3CG, DPP4, CCL5, BSG, SRP54, CD74, C5AR2, CCL4L1, C1QBP, THBS4, CXCR1, CCL11, MDK, CCL2, CCL8, CXCL13, RAC1, SYK, C3AR1, CCL3, LBP, GBF1, EDN2, PREX1, CXCL5, CAMK1D, CCL1, PF4V1, PIK3CD, MCU, CCL21, EDN1, PIKFYVE, CCL19, CCL23, CXCL3, RAC2, CXCL9, DPEP1, PPIB, CCL26, NCKAP1L, CCL16, PF4, CXCR2, CSF3R, CX3CL1, SAA1, CKLF, CCL24, CCL17, CCL18, CXCL8, VAV3, LGALS3, MOSPD2, CCR7, DAPK2, XCL2, S100A12, CCL20, S100A8, ITGB2, ITGA1, FCER1G, PPIA, VAV1, JAML, CCL22, CCL15, CCL4, CXCL1, CCL14, XCL1, SLIT2
Column: mmc8.xlsx-Supplementary_Table_3-Unnamed_10

Genes (54): SLC30A10, ARG2, SLC18A2, SOD2, TLR4, ALOX5, SLC5A3, ADGRB1, ABCD2, FOXO3, ABCB7, INAVA, GRIN1, GBF1, INS, DUOXA2, TRAP1, SPHK2, RHOA, SOD1, ZNF205, RAB27A, CFLAR, ACOX1, MPV17L, ABCD1, UCP1, MAOB, CLCN3, SNCA, PAGE4, CYBA, TLR6, CTNS, CYBB, PPARA, FYN, CYP1A1, CCN6, DUOX1, PARK7, DUOX2, PLCG2, PIKFYVE, MT-CO2, MMP8, CD36, NOX4, COA8, DUOXA1, MPO, NCF1, CYP1A2, SLC25A33
Column: mmc8.xlsx-Supplementary_Table_3-Unnamed_11

Genes (12): STXBP3, CD177, SPI1, ITGB2, PTAFR, STXBP2, SYK, PRAM1, VAMP7, ITGAM, ANXA3, BCR
Column: mmc8.xlsx-Supplementary_Table_3-Unnamed_13

Genes (1479): ADAMDEC1, LDB1, FAT2, PCDH18, PCDHGA10, COL18A1, VMP1, LY6D, HOXD3, ARVCF, TJP3, EPB41L5, STX4, GATA5, HLA-DOA, ARL2, PCDHGB7, BTN2A2, NLGN1, GOLPH3, SNED1, CD1D, XBP1, PCDHGA6, MYOC, EPHA3, CYTH1, CDHR3, SMAD6, SIGLEC14, DUSP26, COL8A1, PSG5, IL6ST, CLEC4G, CLDN8, CD226, NEO1, CDH22, ITGB3BP, FBN1, SRPX2, CRB1, CD99, FLG2, CD44, TNC, APP, OMD, MELTF, HLA-DRA, PLG, UNC5D, HSD17B12, CLDN5, PRNP, PSTPIP1, EPHA4, HLA-DRB1, ATP1B1, CD200R1, NECTIN3, FLOT2, NCK2, PARVA, CLDN25, PTK2B, CD274, MSN, CSK, BMX, CNTNAP5, NOTCH4, PARVG, PDGFRA, TGFBI, SLAMF7, NECTIN1, CDON, TIMM10B, FOXA2, PCDHB3, HLA-DMB, NLGN4X, TMEM102, EMILIN1, CLDN11, ADGRE2, ROBO2, FBLN5, SIRPB1, SPACA4, CELSR3, PRKAR1A, TJP1, THBS4, PPFIA2, NDNF, FREM1, IL27RA, FAT3, MMP24, SERPINE1, DUSP3, CLDN15, PKD1L1, ROCK2, ICAM3, POSTN, CDH24, CD72, LOXL3, CITED2, PDE5A, PPP2CA, IL36B, GAS6, CD177, CLDN9, PCDHGA12, VSIG10, CD27, RND1, RELL2, S100A10, CD22, COL4A3, PAG1, PTPRU, FGB, BCAM, MTSS1, FAM107A, CDH23, PDLIM1, LYN, TMEFF2, ENTPD1, CD83, CCL21, CSPG5, FARP2, CD81, TNXB, ALCAM, DSG1, ATP5F1B, PIK3CB, SIRPG, ACTN3, CD96, ITGA6, ARHGDIB, CNTN3, PCDHA13, DLG4, CYFIP2, IL1A, PCDHA1, PDLIM5, CCR8, FPR2, DSCAML1, TM9SF4, PERP, SASH3, ANK3, CTNNA1, FOXP3, LAMB4, CEACAM5, LRFN4, RPS3, CCR2, ADA, FOLR1, CD276, FIBCD1, GFUS, ZDHHC2, CD86, FLCN, CCL4, CASP3, IGFALS, CLSTN2, ITGB2, AKIP1, ADAMTS18, PDCD1LG2, SERPINI2, CCL2, MMP12, AATF, EGFR, PCDHGC5, DLC1, ARG1, NTNG2, CORO1C, PPP1CB, MARCHF7, FLRT2, ANGPT1, NFKBID, MPL, PCDH1, LAMC1, IL7, MKLN1, SIGLEC11, PKP1, ACTG1, PCDHGA5, AFDN, PARVB, ITGA2, SELP, GPM6B, PML, FGA, IL21, DCHS1, LAMB2, ATRN, CD33, DST, ITGB8, LGALS9B, COL5A1, WNT5A, SIGLEC6, PPP2R1A, SNAI2, RASAL3, MEGF10, C1QTNF1, PCDHA3, TENM3, BCAS3, CLDN2, AMELX, MPZL2, SPAM1, IL10, IL2RA, TBX21, CD58, PKP4, FRMD5, PPFIA1, HAS1, SPINK5, PIK3R6, GCNT2, TEK, CCN3, NT5E, SPN, CCN2, PPFIBP1, CIROP, CD160, PCDHGB6, KIFAP3, LILRB2, THY1, BAIAP2L1, FOXA1, ARPC2, PLXND1, CD24, SLK, HSPB1, PPARD, PXN, SRF, RC3H2, MPZ, VSIR, BMP7, SERPINF2, CNTNAP3B, ACTB, PKHD1, ITGB4, EGFL7, CCDC88B, CDK6, LGALS7, CSRP1, PLXNB1, EGFL6, ADAMTS9, DUSP22, APC, HMGB1, PKP3, SMAD7, ITCH, PSG11, P4HB, CDH18, RPSA, NKAP, ADGRE1, ID1, LPP, GCNT1, CELSR2, SIGLEC7, CD151, PCDH19, PCDHGB5, TNFSF11, CLDN12, RC3H1, AKT1, PECAM1, NEXN, CD93, TNFSF18, PCDHB12, CLDN34, TMEM8B, CD40LG, LRFN5, BMP6, RET, RGCC, PCDHAC1, LRRC4B, ADTRP, PEAR1, L1CAM, NECTIN2, CDH2, FGL1, PTEN, SCGB1A1, VTCN1, CLDN10, MYBPC2, SELENOK, GTPBP4, NEXMIF, COL6A5, IL32, B4GALNT2, SEMA3E, ZC3H12A, PLAU, MAD1L1, KIF14, MAPK7, RAB10, MAGI1, NPNT, PCDHB2, EPHB2, VEGFA, ROBO3, B2M, CLDN22, IL23A, CCN1, ITGBL1, TWSG1, FAF1, PVR, DMTN, ASS1, GPC6, NID1, LOXL2, CDH12, PCDHB11, BLOC1S4, CD2, TOR1A, DISC1, ADAM9, SORBS3, SOCS5, ATRNL1, PRSS2, TENM4, SIRPA, IFNL1, EPHA1, ANGPT2, KITLG, SWAP70, OLFM4, ITGAL, NCAM2, HMCN1, SOX4, MXRA8, ZFP36L1, PCDHB5, ALOX5, NTM, TSC1, FAP, NINJ1, CLASP1, SEMA6A, RNASE10, MYADM, PLA2G2D, SELPLG, CCDC80, PCDHA8, DPP4, VSTM2L, TNF, MPZL3, PTPRC, HAPLN3, CDK5R1, CEACAM19, SERPINB8, RELN, ABI3BP, FGFRL1, NTN1, FYN, DLG5, SAA1, LAMA2, ATP4B, PREX1, PLXNA3, FNDC3A, PCDHGA4, EGFLAM, CD2AP, BOC, MIP, CCL11, CASK, THEMIS2, CDHR2, CD164, TFRC, ADD2, LYPD3, CERCAM, ADAMTS13, CARD11, CRB2, ARF6, NLGN2, AJAP1, COL15A1, PCDHA6, NEDD9, NECTIN4, FCHO1, ADAM12, CDH19, PLAUR, THBS2, TNFRSF21, ITGA1, SFRP1, FOXC2, CTNNB1, KIRREL3, GATA3, PLXNA4, LAPTM5, HLA-DOB, MOG, F11R, ASTN2, FBLIM1, MYF5, HLA-DPA1, IL15, RHOD, MAG, TENM2, IL4, JAM2, HCK, MFAP4, TNIP1, PCDH11X, COL1A1, MICALL2, ITGB3, CLSTN3, SIGLECL1, BSG, SSPN, AGR2, SOCS6, TARM1, PIK3CG, DSG4, PCDH12, TRPV4, FGL2, AQP4, AP1AR, CEACAM6, ACVRL1, TRIP6, ROBO1, PTPN11, KNG1, P2RY12, SIPA1, DOCK1, ICOS, MEGF9, PTK2, THBS1, CDC42, STXBP3, HLX, PDZD2, HLA-DMA, ZP4, ZDHHC21, ADAM19, SYK, EFNB1, IL2, FERMT1, IL18, TACSTD2, DMP1, WNT7B, SORBS1, DCC, CBFB, ITPKB, SPECC1L, GLDN, ZP3, PPM1F, JAG2, EPO, RCC2, CXCR4, POPDC1, PTPN23, FIBP, VCL, RAC2, CIB1, CLASP2, DSC1, PCDHGB2, PCDHA5, FADD, PELI1, ACTN2, ATM, EFNA5, TMOD3, ITGA10, IL36R, CDH4, HAVCR2, ITGAD, MAPK14, CFDP1, JAML, MFGE8, FLNA, PTPRM, IL12RB1, ITGA2B, GLI2, CALR, DOCK8, WNT4, DNAJB6, ITGA7, SOX13, ANGPTL3, TBCD, LIMCH1, HLA-DQB1, SPI1, LCK, FLOT1, FAT4, SRGAP2, CYTIP, GP6, HFE, RAG2, ABCA12, FAT1, EPHB1, PTPN6, TMEM131L, LAMA4, RARA, CORO1A, DSG3, ERBB3, CLDN17, TGFB2, PODXL, CNTNAP2, SOCS1, STAB2, TMIGD2, CDH20, ATP2C1, MSLN, TNFAIP6, STAB1, CDH11, EPDR1, LGALS9C, CD84, LAMA5, PLPP3, ACHE, VAV3, BCL2L11, WDPCP, SLC7A1, IL7R, AXL, PCDHB9, CD34, MINK1, CLDN24, CDH10, LIF, LGALS2, IZUMO1, SIGLEC5, HAPLN1, GBP1, IL1B, FUT3, NLGN3, PCDHA12, EPHA2, PKP2, LAMA3, KRT18, SPTA1, EBI3, HRG, OBSCN, HES5, PLXNC1, COL8A2, EFNB3, CEL, EDIL3, TFE3, PCDHB16, OPCML, TGM2, CD5, VCAM1, UMOD, FOXO3, IRAK1, FBLN7, NRP2, CR1, ARHGDIA, POLDIP2, CAV1, GP9, FGG, DLG1, TAOK2, PCDHGA2, DUSP10, TIGIT, ABL1, DLL1, NPHS1, CSF1, SH2B3, PSG2, HLA-DQA2, PCDHA7, CLECL1, ADGRB1, TNFRSF13C, BAD, EMP2, CDHR5, LAMB1, CCL5, CAMSAP3, ZBTB7B, NCK1, NPY, SEMA4D, PCDHA4, IL12B, TNFSF14, KLF4, RUNX3, SLC9A1, IRF1, ARHGDIG, MDK, S100A9, SERPINI1, UNC13D, WNT3A, AMBRA1, HHLA2, ZYX, CTSG, DAB2, CDH7, UTRN, AMIGO3, BCL2, ESAM, ADGRL1, JAM3, ONECUT2, ADAM18, COL7A1, ISLR, ANOS1, BCAN, PRKD2, ADAM10, SOX2, PPIA, MMRN1, SSX2IP, ADAM15, VAMP3, ST3GAL4, DNAJA3, CNTN4, NEGR1, LMLN, RHOH, RS1, FSTL3, ADGRG1, RUNX1, HAPLN2, EPHA8, STAT5B, SYNJ2BP, ICAM2, PARD3B, EPHB3, HLA-G, ABAT, SDK2, ARHGAP5, ZC3H8, LEP, CEACAM1, CASS4, PRLR, DSC3, SHH, EXT1, PRKG1, IL4R, BMP10, TNFSF4, PHLDB2, BCR, PNN, VWC2, PCDHGA11, PDGFB, ITGAX, CHST4, NME2, PRKCA, FUT4, PCDH7, ACKR3, APBB1IP, HLA-E, TNFRSF12A, SLAMF1, MMP2, RIC8A, MAD2L2, PCDHGB3, SHC1, FERMT3, IGFN1, COL6A3, HBB, COL12A1, COL3A1, IBSP, ZFHX3, SPINT2, NID2, CLCA2, PCDHGA1, ARHGAP6, CD200, GLI3, PCK1, VNN1, HLA-DRB3, PLXNB3, REG3A, MYB, ICOSLG, CBLL1, BST1, CD4, MIA3, MERTK, IFNG, BMP5, COL16A1, NLRP3, RREB1, CD47, PTPRO, RAP2B, SCARF1, ROCK1, KIFC3, S100A11, CLDN23, AMBN, ADORA2A, ROBO4, APBA1, SELL, ZBTB1, CCN6, DLG3, C2CD4A, MYH9, CRKL, PRKCE, CBLL2, FLRT1, CXCL13, PPP1R12A, SERPINE2, PTPRS, CADM4, RELA, SRPX, IGDCC3, GPR4, MYBPC1, ITGB7, TLN2, SFTPD, NRXN3, BCAR1, ANXA1, CD55, PAWR, JAG1, USH2A, LRRC7, IDO1, PCDH11Y, NRARP, NOTCH1, GPNMB, VAV1, ACTN4, PTPRA, UBASH3B, IGF2, ITGAM, CX3CL1, LILRB1, COL14A1, ITGA9, JAK1, CADM3, FZD4, SOX9, YES1, CDHR1, NCAN, CADM1, PCDHB14, CCR1, MUC16, SFRP2, EPCAM, CLDN18, BAIAP2, EPHA7, MUC21, PDE3B, TRPM7, ITGB6, NPHP4, VWA2, HES1, RIPK2, CCL19, KIRREL1, TIPE2, CLDN16, AP3B1, PLEKHA2, ADAM2, PTPRK, JAK3, SIGLEC10, NCAM1, EDA, PCDHB10, LAMC2, CNTNAP1, CD99L2, ZBTB16, S100A8, TNFSF9, TNFSF13B, RAC3, MMP14, CDH26, CDH17, DSG2, CHL1, CDHR4, CHST10, PCDHA2, AMIGO1, ADIPOQ, ITGB5, ELANE, CLDN3, LAMB3, MEN1, CDH13, ADAM22, TNFRSF18, PDPN, LILRB4, SVEP1, COMP, ASTN1, SIGLEC9, IL4I1, PRPH2, SCN1B, EFS, NF2, NR4A3, DAPK3, SIGLEC8, METAP1, MYL12A, TENM1, PRKCZ, PCDH17, EZR, PCDHB4, HYAL1, THBS3, FES, CCN5, AGER, CD6, BCL10, MYH10, WASHC2C, DUSP1, PLET1, COL6A2, CCN4, EFNA1, PLXNA2, CDSN, TGFB1I1, PIP5K1C, TESK1, LAMA1, DEFB118, IL23R, TRIM29, NDFIP1, CNTNAP3, CYRIB, TINAG, NFKBIZ, HLA-DQB2, COL13A1, LRRC4, KIF26B, ACVR1, HLA-DQA1, FN1, ERBB2, RIPOR2, GSK3B, ITGAV, HLA-DRB4, PRKCD, CTNND2, PCDHB6, LOC102723996, IGFBP2, PYCARD, ILDR2, AP3D1, ADAMTS12, PCDHGA9, ONECUT1, CTNNA2, SPOCK1, PCDHB8, PCDHGA7, HEPACAM, FXYD5, NTN4, SMAD3, IL1RN, DENND6A, MYO10, PPP3CA, MBP, LAMC3, YTHDF2, SPARCL1, TESPA1, LGALS1, TNFRSF14, PCDHB13, TPM1, VSIG4, ITGA8, CADM2, SKAP1, STK10, CXADR, CDH16, BCL6, ST6GAL1, DAB1, STXBP6, PTAFR, SPON1, TPBG, PRDX2, CEACAM8, AMIGO2, AIF1, FOXJ1, ARG2, CLDN7, PCDH10, AJUBA, PCDHA11, SLC39A8, EPHB4, STRC, HOXA7, NFAT5, TNN, CYTH3, AMTN, IL12A, MYOT, ITGA4, CTLA4, MAEA, PLXNA1, ITGA5, RSU1, LSAMP, BMP4, ACTN1, STX3, CDH1, CDC42EP1, SIGLEC16, NPTN, BMP2, IZUMO1R, NPHP1, GRID2, RRAS, TJP2, NTNG1, GPAM, NRXN1, FUT1, DAG1, CD46, EGR3, CLDN4, LAG3, TRAF6, SUSD5, PEAK1, CHRD, SIGLEC1, GPC4, PLA2G2F, PRKX, TRIOBP, SEMA5A, CX3CR1, JCAD, PTPRT, CNTNAP4, COL28A1, NUAK1, MUC1, RASGRP1, AGGF1, SPOCK2, LRRN2, SELE, CLDN20, TGFB1, XG, MEGF11, GATA1, NF1, CBLB, PKD1, ELMO2, RIN2, AKNA, RAB1A, XCL1, PCDHGC3, KLRK1, HAPLN4, FREM2, GREM1, LGALS4, MAP2K5, RAG1, PIEZO1, MYO1G, ITGAE, LPXN, EPB41L4B, EMB, CD9, PIP5K1A, CTNNAL1, SOX12, CARMIL1, LEF1, MCAM, CTTN, MYL9, TYK2, OTOA, CLDN6, SPP1, CD209, WNT1, B4GALT1, GP1BA, SGCE, DOCK5, PCDHGA8, MYBPC3, MALT1, SDC4, PALLD, TESK2, ZAP70, PLEKHA7, AOC3, BGLAP, SDK1, EFEMP2, CNTN2, PIK3R1, SART1, GLMN, CDH6, C2CD4B, PTK7, APOD, CTNND1, FER, IGSF11, IHH, FUT7, FBLN1, PARD3, CDH3, PCDH8, DLG2, SLITRK3, PCDHA10, VWF, OLR1, ADAM23, ADAM17, PCDHA9, CNTN5, CORO2B, S1PR1, INPPL1, PIK3CA, EMILIN2, TECTA, SCRIB, ITGA11, CLDN19, HLA-DRB5, PTPN2, NOD2, HSPD1, KANK1, KDR, TYRO3, COL6A1, IFNB1, LRRC4C, C1QBP, STK4, CDH5, SRCIN1, ITGB1, IGF1, RND3, DPT, LY9, CD300A, ACAN, HSPH1, GP5, FUT9, STXBP1, CDKN2A, MDGA1, NLGN4Y, ZAN, PCDHB15, PTPRD, RHOB, CTNNA3, GRHL2, ETS1, ZNF703, APLP1, DDR1, FERMT2, SPRY4, GNE, JAK2, VIT, FYB2, ARHGEF7, MACF1, CCR7, CCL25, FBLN2, RGMB, TROAP, LRP6, CD70, PCDHGB4, CD63, CXCL8, CSF3R, NRXN2, THSD1, KIRREL2, TRO, ADAM32, RHOA, CD3E, SLC7A11, SPON2, CRK, SIGLEC12, CXCL12, FREM3, HLA-DPB1, COL17A1, TLN1, ADAM8, PTPN22, FCGR2B, DNM2, PCDH15, MUC4, CLEC4M, ITGA3, ENG, LIMS1, PNP, ECM2, CNTN6, FZD7, HABP2, FUT2, CDH8, FLRT3, AZGP1, SRC, DACT2, FOLR3, ERBIN, IFT74, CLEC7A, MILR1, ANXA9, IFNA2, CGREF1, CELSR1, ACER2, CXCR3, ABL2, VEZT, IGFBP7, TNR, LYVE1, NRCAM, PRKCQ, TIAM1, ANXA2, PODXL2, WHAMM, MADCAM1, LAX1, ZMIZ1, PBXIP1, CDH15, RADIL, TSPAN32, VCAN, ITGB1BP1, PCDH9, PKN2, CHST2, APOA4, FOXF1, ANTXR1, EFNB2, CNTN1, COL6A6, LMO7, MYPN, VSIG10L2, DHPS, SLITRK1, PCDHGC4, PPP1CA, CDH9, CELA2A, VTN, HLA-A, NODAL, RAC1, CD74, RASA1, CEBPB, CCL28, ADGRE5, CCR3, CLSTN1, CD28, PTPRF, CLIC1, SLURP1, ALOX15, HPSE, COL19A1, TTYH1, IL1RAPL1, ROPN1B, PCDHGB1, CUZD1, AMBP, OBSL1, COL4A6, IL6, ICAM1, PAK4, TGFBR2, IL1RAP, AZU1, NCKAP1L, IGSF5, COL26A1, IGSF21, PCDHAC2, COL5A3, CD36, DGCR6, PPARA, GNAS, BAG4, ATP1B2, JUP, NFASC, DSP, ASTL, LIMS2, LGALS3, GP1BB, LRRC32, SCARF2, HAS2, NRP1, ICAM4, LRFN3, WNK1, CDK5, CSTA, DGCR2, DSC2, IGSF9B, METTL3, CD80, PCDHB7, KIT, FMN1, SYMPK, PGM5, CLDN1, ILK, DCHS2, TESC, TMEM47, MAP3K8, SLITRK2, DSCAM, NINJ2, ICAM5, IGSF9, ALOX12, PCDHGA3, CRNN, PLXNB2, DDR2, CLDN14, ATXN3, ADGRV1, APOA1, CNN3, OMG, FOLR2, PLEK, IGDCC4, BLK, PSEN1, IL20RB, MYBPH, ATP2A2, ROM1, ADGRL3, LGALS9, CLEC4A, CBLN1, CRTAM, PCDH20, PTPRJ, MAP4K4, RDX, LGALS3BP, PCDHB1, CYP1B1, FEZ1
Column: mmc8.xlsx-Supplementary_Table_3-Unnamed_14

Genes (30): IER2, MT1G, NR4A1, CEBPB, SOCS3, BTG2, JUNB, MT1X, CXCL1, MT1M, MT2A, PPP1R15A, FOSL1, FOS, JUND, JUN, MT1B, FOSB, NFKBIA, FOSL2, MT1H, CEBPD, ZFP36, MT1A, MT1E, EGR1, MT1F, ATF3, UBC, ID3
Column: mmc9.xlsx-Supplementary_Table_4-Unnamed_4

Paper: PMC12613047 (part 2 of 2)
